Paper: PMC4310094
Gene lists read by software from the paper's tables and supplementary files (Rummagene). Names were converted to human gene symbols, whatever the organism studied; row order is not kept.

Column: srep08114-s1.xls-Gene-disease_network-Gene_Symbols
Caption: Supplementary InformationSupplementary Table S1
Genes (627): A2M, ABCA1, ABCB1, ABCB11, ABCB4, ABCC1, ABCC2, ABCC3, ABCC4, ABCC5, ABCC6, ABCC8, ABCG2, ABL1, ABO, ACACA, ACACB, ACADM, ACADSB, ACADVL, ACAT1, ACAT2, ACE, ACKR1, ACOX1, ACP1, ACSL4, ACTR2, ACVRL1, ADA, ADH1B, ADH1C, ADIPOQ, ADIPOR1, ADIPOR2, ADK, ADM, ADRA1A, ADRA2A, ADRB2, ADRB3, AGT, AGTR1, AHR, AKR1C1, AKR1C2, AKT1, AKT2, ALAS1, ALB, ALDH1B1, ALDH2, ALOX5AP, ALPL, AMACR, ANGPT1, ANXA2, APC, APOA1, APOA5, APOB, APOC1, APOC3, APOE, APOH, AQP1, AR, ARG1, ASL, ASNS, ASS1, ATIC, ATM, ATOX1, ATP7B, AURKA, BAX, BCAT1, BCL2L1, BDNF, BHMT, BID, BRAF, C1QA, C5, C5AR1, CABIN1, CASP10, CASP3, CASP6, CASP8, CASP9, CAST, CAT, CAV1, CAV3, CBS, CCK, CCL2, CCL5, CCL8, CCN2, CCND1, CCR3, CCR5, CD14, CD209, CD3D, CD4, CD44, CD80, CD86, CDC42, CDH1, CDK1, CDKN1B, CDKN2A, CELA1, CES1, CES2, CFTR, CHRM3, CHUK, CNR1, CNR2, COL1A1, COL1A2, COL3A1, COL4A3, COMT, CPT1A, CRHR2, CRP, CSF2, CTLA4, CTNNB1, CXCL12, CXCL8, CXCR1, CXCR4, CYP11A1, CYP11B1, CYP11B2, CYP17A1, CYP19A1, CYP1A1, CYP1A2, CYP1B1, CYP20A1, CYP24A1, CYP27B1, CYP2A13, CYP2A6, CYP2A7, CYP2B6, CYP2C18, CYP2C19, CYP2C8, CYP2C9, CYP2D6, CYP2E1, CYP2F1, CYP39A1, CYP3A4, CYP3A43, CYP3A5, CYP3A7, CYP4B1, CYP4F11, CYP4F12, CYP4F2, CYP4F8, CYP51A1, CYP7A1, CYP7B1, CYP8B1, DCD, DDAH1, DHCR7, DLD, DPYS, DRD2, E2F1, EDN1, EDNRA, EDNRB, EFNB2, EGF, EGFR, EIF2AK2, ELANE, ELN, ENPP1, EPAS1, EPHX1, ERBB2, ERCC1, ERCC2, ERCC5, ESD, ESR1, ESR2, EXOC4, F13A1, F2, F3, F5, F7, F9, FADD, FADS2, FAS, FASLG, FCGR2A, FCGR2B, FCGR3A, FCGR3B, FDFT1, FECH, FGB, FGF1, FGF2, FGFR1, FGFR2, FGFR3, FGFR4, FHIT, FLT1, FLT3, FN1, FPGS, FURIN, GABRB3, GABRG2, GABRR2, GADL1, GC, GCK, GCLC, GFER, GGH, GGT1, GH1, GLO1, GLS, GNB3, GNLY, GNMT, GOT1, GPI, GPNMB, GPX1, GPX3, GPX4, GRAP2, GRK5, GSS, GSTA1, GSTA2, GSTA4, GSTK1, GSTM1, GSTM3, GSTO1, GSTO2, GSTP1, GSTT1, GSTT2, GYS2, HADHA, HARS1, HBB, HDAC1, HDAC10, HFE, HGF, HIF1A, HK1, HLA-A, HLA-B, HLA-C, HLA-DPB1, HLA-DQA1, HLA-DQB1, HLA-DRA, HLA-DRB1, HLA-DRB4, HLA-DRB5, HLA-E, HLA-G, HMBS, HMGCR, HMGCS1, HMOX1, HNF4A, HP, HPGDS, HRAS, HSD11B1, HSD11B2, HSPA1A, HSPA1L, HSPA5, HTR1A, HTR2B, IARS1, ICAM1, ICAM3, IDI1, IFNAR1, IFNAR2, IFNB1, IFNG, IFNGR1, IFNGR2, IGF1, IGF1R, IGF2, IGF2R, IGFBP1, IGFBP2, IGFBP3, IKBKB, IKBKG, IL10, IL10RB, IL12A, IL12B, IL12RB1, IL12RB2, IL13, IL15, IL18, IL1A, IL1B, IL1R1, IL1R2, IL1RN, IL2, IL2RB, IL33R, IL4, IL4R, IL6, INS, INSR, IRF2, IRF8, IRF9, IRS1, IRS2, ITGAV, ITGB3, ITPA, JAG1, JAK1, JAK2, JUN, KCNA5, KCNN2, KDR, KIT, KRAS, KRT8, LAMA1, LAT, LCT, LDLR, LEP, LEPR, LIFR, LIPC, LMAN1, LPL, LTA, LTF, MAN1B1, MAOB, MAP2K4, MAPK11, MAPK14, MAPK8, MAPKAPK3, MAT1A, MCHR1, MCL1, MDM2, ME2, ME3, MET, MIF, MLH1, MLXIPL, MMACHC, MMP1, MMP10, MMP11, MMP12, MMP13, MMP14, MMP15, MMP16, MMP17, MMP2, MMP21, MMP24, MMP25, MMP3, MMP7, MMP8, MMP9, MPO, MS4A2, MSH2, MSH6, MTHFR, MTNR1A, MTRR, MTTP, MX1, MYC, MYD88, NAT1, NAT2, NFKB1, NFKB2, NFKBIA, NKX2-5, NNMT, NOS2, NOS3, NPPA, NPPB, NPY5R, NQO1, NR0B2, NR1H4, NR1I2, NR1I3, NR3C1, NRIP1, NRP1, OAT, OGG1, OPRM1, ORM1, PAPSS1, PARP1, PCK2, PDE5A, PDGFRA, PDHA1, PGD, PIK3CA, PIK3CB, PIK3CG, PLA2G4A, PLAU, PLG, POMC, PON1, PPARA, PPARD, PPARG, PPARGC1A, PRKCA, PRKCB, PRKCE, PRKDC, PRNP, PRSS3, PSMA4, PSMB8, PTEN, PTGIS, PTGS2, PTH, PTPRC, PTPRO, PXN, PYGM, RAC1, RAF1, RARA, RARB, RARG, RB1, RBP4, RDH5, RELA, REN, RET, RETN, RFC1, RGS4, RNASE3, RNASE6, ROCK2, S100A4, S100A8, SCARB1, SCD, SDS, SELE, SERPINA1, SERPINA3, SERPINB5, SERPINC1, SERPINE1, SGK1, SLC10A1, SLC10A2, SLC13A1, SLC15A1, SLC15A2, SLC16A1, SLC19A1, SLC22A1, SLC22A2, SLC22A3, SLC22A4, SLC22A5, SLC22A6, SLC22A8, SLC25A13, SLC27A5, SLC28A1, SLC28A2, SLC28A3, SLC29A1, SLC29A2, SLC29A4, SLC2A1, SLC2A4, SLC5A6, SLC6A4, SLC7A5, SLC7A7, SLCO1A2, SLCO1B1, SLCO1B3, SLCO1C1, SLCO2B1, SLCO3A1, SMAD2, SMAD3, SMAD4, SOCS1, SOCS3, SOD1, SOD2, SOD3, SPP1, SRD5A2, SREBF1, SSTR2, ST6GAL1, STAT1, STAT2, STAT3, STAT4, STAT5A, STXBP1, SULT1A1, SULT1A2, SULT1C2, SULT1E1, SULT2A1, SULT2B1, SULT4A1, TAP1, TAP2, TBX21, TCF7L2, TERF1, TERT, TF, TFRC, TGFB1, TGFB3, TGFBR1, TGFBR2, TGFBR3, THBD, TLR2, TLR3, TLR4, TLR7, TLR9, TNF, TNFRSF17, TNFRSF1A, TNFRSF1B, TNFSF13B, TNK2, TP53, TPH1, TPH2, TPMT, TRAF6, TRAM1, TREM1, TXN, TYK2, TYMS, TYROBP, UGT1A1, UGT1A10, UGT1A3, UGT1A4, UGT1A6, UGT1A7, UGT1A8, UGT1A9, UGT2B7, UROD, VDR, VEGFA, VKORC1, VLDLR, VWF, XDH, XPC, XRCC1, XRCC3, XRCC5, XRCC6

Column: srep08114-s1.xls-NSAID-gene_network-Gene_Symbols
Caption: Supplementary InformationSupplementary Table S1
Genes (152): ABCC1, ABCC2, AKR1C1, AKR1C3, AKT1, ALOX5, ASIC1, BAK1, BCAR1, CASP10, CASP3, CASP6, CASP7, CASP8, CASP9, CCNA1, CCNA2, CCNB1, CCND1, CCNE1, CDC25A, CDC25B, CDC25C, CDKN1A, CDKN1B, CDT1, COMT, CTNNB1, CXCR1, CYP1A1, CYP1A2, CYP1B1, CYP20A1, CYP2B6, CYP2C19, CYP2C8, CYP2C9, CYP2D6, CYP2E1, CYP2J2, CYP3A4, CYP3A5, CYP3A7, CYP4F11, CYP4F12, CYP4F8, DDIT3, DFFA, DFFB, DHFR, E2F1, ELN, F2, F2R, F2RL3, FEN1, GADD45A, GADD45B, GADD45G, GLO1, GNAI1, GNB1, GNGT1, HLA-A, HLA-B, HLA-C, HLA-DPB1, HLA-DQA1, HLA-DQB1, HLA-DRB1, HLA-DRB5, HPGD, HRAS, IGFBP3, IKBKB, IL10, IL4, ITGA2, ITGA2B, ITGB3, KCNQ2, KCNQ3, LIG1, LTC4S, MAP2K1, MAPK1, MAPK3, MCM2, MCM3, MCM4, MCM5, MCM6, MCM7, MDM2, MED12L, MMP9, NAT2, NR1I2, NTRK1, P2RY1, P2RY12, PCNA, PDE4D, PDK1, PDPK1, PEAR1, PLA2G2A, PLA2G4A, PLCB1, POLA1, POLA2, POLD2, POLD3, POLE2, POLE4, PPARG, PRDX5, PRKCA, PTGDR2, PTGDS, PTGER2, PTGER3, PTGER4, PTGES, PTGIR, PTGIS, PTGR2, PTGS1, PTGS2, RAF1, RB1, RRM2, RXRA, SCN4A, SLC22A11, SLC22A6, SLC22A8, SLC22A9, SLC5A8, TBXAS1, TK1, TP53, TP53I3, TP53INP1, TYMS, UGT1A1, UGT1A3, UGT1A6, UGT1A9, UGT2B4, UGT2B7, VEGFA

Column: srep08114-s2.xls-PDB-Gene_symbol
Caption: Supplementary InformationSupplementary Table S2
Genes (94): ACACA, ACACB, ACADM, ACE, ADA, ADK, AKT2, ALDH2, ANXA2, APOA1, APOE, BCAT1, CBS, CD209, CD4, CD44, CD80, CFTR, CRP, ESR2, FAS, FGFR1, FLT3, GGH, GPX3, GPX4, GSTA1, GSTA4, GSTK1, GSTM1, GSTO1, GSTO2, GSTP1, GSTT1, HMOX1, HPGDS, ICAM1, IDI1, IFNG, IGF1R, IL12A, IL13, IL15, IL1B, IL6, INSR, IRS1, ITPA, JAG1, JAK1, JAK2, LEPR, MET, MLH1, MMP1, MMP10, MMP12, MMP13, MMP14, MMP16, MMP2, MMP3, MMP7, MMP8, MSH2, MTRR, MX1, NFKB2, NNMT, NOS2, NQO1, NR1H4, NRP1, OAT, OGG1, PDE5A, PPARA, PPARD, PTEN, PTPRO, RARG, RET, SGK1, SMAD4, STAT1, TAP1, TF, TLR3, TLR4, TPH1, TPMT, TYK2, XRCC1, XRCC5

Column: srep08114-s2.xls-Docking_Scores-Gene_symbol
Caption: Supplementary InformationSupplementary Table S2
Genes (37): ACE, ADA, ADK, AKT2, BCAT1, CBS, CFTR, ESR2, GSTA1, GSTA4, GSTM1, GSTP1, HPGDS, JAK1, JAK2, MET, MMP1, MMP12, MMP13, MMP16, MMP3, MMP7, MMP8, MTRR, NNMT, NOS2, NR1H4, OAT, PDE5A, PPARA, PPARD, RARG, SGK1, TAP1, TPH1, TPMT, TYK2

Column: srep08114-s2.xls-Fisher_exact_test-Gene_symbol
Caption: Supplementary InformationSupplementary Table S2
Genes (35): ACE, ADA, ADK, AKT2, BCAT1, CBS, CFTR, ESR2, GSTA1, GSTM1, GSTP1, HPGDS, JAK1, JAK2, MET, MMP1, MMP12, MMP13, MMP16, MMP3, MMP7, MMP8, MTRR, NNMT, NR1H4, OAT, PDE5A, PPARA, PPARD, RARG, SGK1, TAP1, TPH1, TPMT, TYK2
